Paper: PMC4728481
Source: Rummagene, which extracts columns of genes from supplementary tables. Genes are given as human symbols even where the study used another organism, and not in the table's order.

Column: srep19879-s3.xls-Sup_Table_S2B-Significantly_altered_upstream_regulators_identified_in_RNA-sequencing_data_after_separate_inhibitions_of_miR-124_miR-9_and_miR-34
Caption: Supplementary Table S2
Genes (21): NGFR, DLG4, TAP1, MTOR, EGR1, CXCR4, EIF4EBP2, KMT2D, APP, SGK1, B2M, MECP2, FMR1, NR3C1, RELN, NEURL1, GABBR2, CNR1, WNT3A, PSEN1, MAPT
